Paper: PMC4826591
Gene lists read by software from the paper's tables and supplementary files (Rummagene). Names were converted to human gene symbols, whatever the organism studied; row order is not kept.

Column: main.nxml--Name
Caption: **Table 1**  Sequence of the primers used in real time PCRCLIC1CLIC2CLIC3CLIC4CLIC5CLIC6
Genes (6): CLIC1 CLIC2 CLIC3 CLIC4 CLIC5 CLIC6
